Paper: PMC5386302
Gene lists read by software from the paper's tables and supplementary files (Rummagene). Names were converted to human gene symbols, whatever the organism studied; row order is not kept.

Column: pgen.1006678.s004.docx-0-Gene
Caption: consortium that are genotyped on the exome array [39]. We identified 13 exonic variants (**S1 Table**)  Single association analysis of 13 exonic variants within the linkage region.a Include both founders and nonfounders(DOCX)  Click here for additional data file
Genes (12): TEKT5, TXNDC11, HAPSTR1, ABAT, CARHSP1, RBFOX1, GRIN2A, ATF7IP2, RSL1D1, LITAF, TNFRSF17, CLEC16A
